Paper: PMC8741993
Gene lists read by software from the paper's tables and supplementary files (Rummagene). Names were converted to human gene symbols, whatever the organism studied; row order is not kept.

Column: 41598_2021_4417_MOESM2_ESM.xlsx-Table_S3-Unnamed_1
Caption: reads, 108,639,238 paired-end reads (86.46%) were mapped to the chicken reference genome (galGal6a) (Table **S1**)  Supplementary Information 2
Genes (156): ABRAXAS1, ACVR1C, AKT1, APAF1, ATM, ATR, BABAM1, BABAM2, BAD, BAK1, BARD1, BAX, BBC3, BCL2, BCL2L1, BCL2L11, BID, BLM, BMI1, BMP4, BMPR1A, BRCA1, BRCA2, BRCC3, BRIP1, CASP10, CASP3, CASP7, CASP8, CASP9, CCNH, CDK7, CUL4A, CUL4B, CYCS, DCLRE1C, DDB1, DDB2, DMC1, DNTT, DVL1, EME1, ERCC3, ERCC4, ERCC5, ERCC6, ERCC8, EXO1, FADD, FAS, FEN1, FGF2, FGFR1, FZD7, GTF2H1, GTF2H2, GTF2H3, GTF2H5, H2AX, HMGB1, IGF1, IGF1R, INHBA, JAK1, KAT6A, KLF4, LIF, LIFR, LIG1, LIG3, LIG4, MAP3K5, MAPK10, MAPK3, MAPK8, MAPK9, MBD4, MDC1, MLH1, MLH3, MPG, MRE11, MSH2, MSH3, MSH6, MUS81, MUTYH, MYC, NANOG, NBN, NEIL1, NEIL2, NEIL3, NHEJ1, NMNAT1, NTHL1, OGG1, PALB2, PARP1, PARP3, PARP4, PCNA, PIK3CA, PMAIP1, PMS2, POLB, POLD2, POLD3, POLE, POLE2, POLE3, POLE4, POLL, PRKDC, RAD23A, RAD23B, RAD50, RAD51, RAD51B, RAD51C, RAD51D, RAD52, RAD54B, RAD54L, RBBP8, RBX1, RFC1, RFC2, RFC3, RFC4, RFC5, RPA1, RPA3, SEM1, SMAD1, SMUG1, SOX2, STAT3, SYCP3, TDG, TNFRSF10B, TNFRSF1A, TOP3A, TOP3B, TOPBP1, TRADD, UIMC1, UNG, WNT3A, XPA, XPC, XRCC2, XRCC3, XRCC4, XRCC5, XRCC6

Column: 41598_2021_4417_MOESM2_ESM.xlsx-Table_S5-Unnamed_1
Caption: reads, 108,639,238 paired-end reads (86.46%) were mapped to the chicken reference genome (galGal6a) (Table **S1**)  Supplementary Information 2
Genes (14): ABRAXAS1, BAK1, BRCA1, DNTT, FAS, GAPDH, LIG4, MAP3K5, NANOG, NEIL2, PCNA, RFC3, TNFRSF1A, UNG
